Source: Rummagene, which extracts columns of genes from supplementary tables. Genes are given as human symbols even where the study used another organism, and not in the table's order.

Genes (16): CXCL5, FLT1, CXCL2, SOX11, FGF9, FOXF1, ANGPT1, HBEGF, MDK, NRP2, NTF3, PITX1, EGF, PGF, GAPDH, CDH2
Column: pone.0072604.s001.pdf-0-Genes
Caption: expression level of glyceraldehyde 3-phosphate dehydrogenase (GAPDH). All the primer sequences are listed in **Table S1**  Primers used in real-time PCR experiments.(PDF)  Click here for additional data file

Paper: PMC3749979
